Paper: PMC11031242
Gene lists read by software from the paper's tables and supplementary files (Rummagene). Names were converted to human gene symbols, whatever the organism studied; row order is not kept.

Column: dgad704.nxml-Table_2-Gene
Genes (25): FGB, LPL, ETV5, LRP2, TNNI3K, TCF7L2, TGFB1, FTO, UMOD, BDNF, SLC39A8, MTCH2, TFAP2B, APOB, KCNJ11, KCNQ1, TBL2, NRXN3, MTIF3, NUDT3, TENM3, MAP2K5, BCAS3, SH2B1, CADM2
